Paper: PMC5221869
Gene lists read by software from the paper's tables and supplementary files (Rummagene). Names were converted to human gene symbols, whatever the organism studied; row order is not kept.

Column: gnl-11-121.nxml--Gene
Caption: used for human Albumin, ASGPR1, AFP, CK19, Cyp1A2, TAT and GAPDH are listed in **Table 1**  Oligonucleotide Primers for Real-Time PCRAlbuminReverseASGR1AFPCK19Cyp1A2TATGAPDH
Genes (5): ASGR1, KRT19, AFP, GAPDH, TAT
